Paper: PMC11966891
Source: Rummagene, which extracts columns of genes from supplementary tables. Genes are given as human symbols even where the study used another organism, and not in the table's order.

Column: 12885_2025_13830_MOESM1_ESM.docx-3-Gene
Genes (10): DNMT1 XPC DNMT3B MTR IL6 BIRC5 MTHFR KLK3 PRKCI RAD17

Column: 12885_2025_13830_MOESM1_ESM.docx-4-Locus_Genes
Genes (42): CLDN11 LMTK2 LCA5 HNF1B ITGA6 FOXP4 PPP1R14A JAZF1 SELENBP1 THADA AR ANKRD30B CCHCR1 SUMF1 SLC25A37 FAM111A MSMB CSMD3 CTBP2 ZBTB38 SLC22A3 NUDT11 EEFSEC RFX6 DNAJC1 MGAT4C BIK LILRA3 TET2 EGFR KLK3 GRM5 MLPH C2CD5 EHBP1 NKX3-1 PDLIM5 DAB2IP LDAH ZNF652 GYPA TNRC6B
